Paper: PMC8397717
Source: Rummagene, which extracts columns of genes from supplementary tables. Genes are given as human symbols even where the study used another organism, and not in the table's order.

Column: 41467_2021_25332_MOESM6_ESM.xlsx-Fig_S6e-Unnamed_8
Caption: in the first cohort of ten patients, giving an ORR of 14% (95% CI, **3**)  Supplementary Dataset 3
Genes (2327): AAK1 AATF ABHD12 ABHD17A ABI1 ABI3 ABRACL ABT1 ABTB1 ACADVL ACAP1 ACAP2 ACAT2 ACBD6 ACIN1 ACLY ACOT9 ACP1 ACTB ACTG1 ACTN4 ACTR1B ACTR2 ACTR3 ADAM10 ADAM8 ADAR ADD3 ADGRE5 ADGRG1 ADRB2 ADRM1 AFF4 AGGF1 AGK AGTRAP AHNAK AIMP1 AIP AKAP13 AKAP9 AKIRIN1 AKIRIN2 AKNA AKR7A2 ALDOA ALG11 ALG3 ALKBH7 ALOX5AP AMD1 ANAPC11 ANAPC16 ANAPC5 ANKRD11 ANKRD12 ANKRD13D ANKRD37 ANKRD44 ANP32A ANP32B ANP32E ANTKMT ANXA1 ANXA11 ANXA2 ANXA5 ANXA6 ANXA7 AOAH AP1G2 AP2M1 AP2S1 AP3S1 APBA2 APBB1IP APC APEH APEX1 APH1A APLP2 APMAP APOBEC3C APOBEC3G APOL6 APRT ARAP2 ARF1 ARF5 ARF6 ARFGAP3 ARFGEF1 ARGLU1 ARHGAP15 ARHGAP25 ARHGAP26 ARHGAP30 ARHGAP4 ARHGAP45 ARHGAP9 ARHGDIA ARHGDIB ARHGEF1 ARHGEF3 ARID1B ARID4B ARID5B ARIH2 ARL15 ARL16 ARL2BP ARL4C ARL5A ARL6IP1 ARL6IP4 ARL6IP5 ARLN ARPC1B ARPC2 ARPC3 ARPC5 ARPC5L ARRB2 ARRDC1 ASCL2 ASH1L ASXL1 ATAD2 ATF4 ATF6B ATF7IP ATF7IP2 ATG12 ATG16L2 ATG2A ATG5 ATM ATOSA ATP1A1 ATP2B1 ATP2B4 ATP5F1A ATP5F1B ATP5F1C ATP5F1D ATP5F1E ATP5IF1 ATP5MC1 ATP5MC2 ATP5MC3 ATP5ME ATP5MF ATP5MG ATP5MJ ATP5MK ATP5PB ATP5PD ATP5PF ATP6AP1 ATP6AP2 ATP6V0B ATP6V0C ATP6V0E1 ATP6V1E1 ATP6V1F ATP6V1G1 ATP8A1 ATRAID ATRX ATXN2L AUP1 AURKAIP1 AZIN1 B2M B4GALT1 BAG1 BANF1 BATF BAX BAZ1A BAZ1B BAZ2A BBLN BBX BCAP31 BCAS2 BCCIP BCL11B BCL2L13 BCL9L BCLAF1 BDP1 BFAR BHLHE40 BIN1 BIN2 BIRC2 BIRC6 BLOC1S2 BLOC1S4 BNIP2 BPTF BRAF BRD2 BRD4 BRK1 BRWD1 BSG BST2 BTF3 BTG1 BTG2 BTN3A1 BTN3A2 BTN3A3 BUB3 BUD23 BUD31 BZW1 C11orf58 C12orf57 C12orf75 C15orf40 C15orf61 C19orf53 C1QBP C1orf162 C1orf174 C1orf21 C6orf136 C6orf89 C9orf78 CABIN1 CACYBP CALCOCO2 CALM1 CALM2 CALM3 CALR CAMK4 CAMLG CANX CAP1 CAPG CAPN2 CAPNS1 CAPRIN1 CAPZA1 CAPZA2 CAPZB CARD16 CASP1 CASP4 CASP8 CAST CBLB CBX3 CCDC107 CCDC12 CCDC124 CCDC167 CCDC25 CCDC47 CCDC59 CCDC69 CCDC82 CCDC85B CCDC88C CCL4 CCL5 CCNB1IP1 CCND3 CCNDBP1 CCNH CCNI CCNL1 CCS CCSER2 CCT2 CCT3 CCT4 CCT5 CCT6A CCT7 CCT8 CD160 CD164 CD2 CD247 CD27 CD300A CD320 CD37 CD3D CD3E CD3G CD4 CD40LG CD44 CD46 CD47 CD48 CD5 CD52 CD53 CD55 CD6 CD63 CD69 CD7 CD74 CD8A CD8B CD96 CD99 CDC123 CDC25B CDC26 CDC37 CDC40 CDC42 CDC42EP3 CDC42SE1 CDC42SE2 CDIPT CDK11A CDK12 CDK17 CDK2AP2 CDKN1B CDKN2D CEBPB CEBPZ CEBPZOS CELF2 CEMIP2 CEP164 CEP350 CEP78 CEP85L CEP95 CFAP97 CFL1 CFLAR CGGBP1 CHCHD10 CHCHD2 CHCHD3 CHCHD5 CHD1 CHD2 CHD4 CHD9 CHLSN CHMP5 CHRAC1 CHST12 CHURC1 CIAO1 CIAO2B CIB1 CIRBP CIRSR CISH CITED2 CKAP5 CLASP2 CLEC2B CLEC2D CLIC1 CLIC3 CLINT1 CLK1 CLPP CLPX CLTA CMC1 CMC2 CMPK1 CMTM3 CMTM6 CMTM7 CNBP CNN2 CNOT1 CNOT2 CNOT6L CNOT9 CNPPD1 CNPY3 CNST COA3 COA5 COG5 COL6A2 COMMD1 COMMD6 COMMD8 COMTD1 COPA COPB2 COPE COPG1 COPS2 COPS5 COPS6 COPS9 COPZ1 COQ10B CORO1A CORO1B COTL1 COX14 COX17 COX20 COX4I1 COX5A COX5B COX6A1 COX6B1 COX6C COX7A2 COX7A2L COX7B COX7C COX8A COXFA4 CPNE3 CPSF6 CPT1A CRACR2A CRBN CRCP CREBBP CREBZF CRELD2 CREM CRIP1 CRTAM CSDE1 CSK CSNK1A1 CSNK1D CST7 CSTB CTBP1 CTDSP1 CTDSP2 CTSB CTSC CTSS CTSW CUL4A CUL5 CUTA CUX1 CWC15 CWC25 CX3CR1 CXCR4 CYB5R3 CYBA CYBC1 CYC1 CYCS CYFIP2 CYLD CYRIB CYTH1 CYTH4 CYTIP DAD1 DAP3 DAZAP2 DBI DBNL DCAF7 DCP1A DCTN2 DCTN3 DCXR DDHD1 DDIT3 DDIT4 DDOST DDRGK1 DDX17 DDX18 DDX21 DDX23 DDX24 DDX39A DDX3X DDX3Y DDX46 DDX5 DDX50 DDX6 DECR1 DEDD DEDD2 DEF6 DEGS1 DEK DENND1C DENND2D DENND4B DENR DGCR8 DGKA DGKD DGKZ DGLUCY DGUOK DHRS7 DHX15 DHX36 DIAPH1 DIMT1 DIP2A DNAJA1 DNAJA2 DNAJB1 DNAJB14 DNAJB6 DNAJB9 DNAJC1 DNAJC15 DNAJC19 DNAJC2 DNAJC7 DNAJC8 DNMT1 DOCK10 DOCK2 DOCK8 DOK2 DPM2 DPP7 DPYD DR1 DRAP1 DRG1 DSTN DUSP1 DUSP2 DUSP23 DUT DYNC1H1 DYNLL1 DYNLRB1 DYNLT1 DYRK1A EAPP EBPL EDF1 EEA1 EEF1A1 EEF1B2 EEF1D EEF1G EEF2 EFCAB14 EFHD2 EHMT1 EID1 EIF1 EIF1AX EIF1B EIF2AK1 EIF2S3 EIF3A EIF3D EIF3E EIF3F EIF3G EIF3H EIF3I EIF3K EIF3L EIF3M EIF4A1 EIF4A2 EIF4B EIF4E2 EIF4G2 EIF4G3 EIF4H EIF5 EIF5A EIF5B ELAVL1 ELF1 ELMO1 ELOB ELOC ELOVL5 ELP2 EMB EMC10 EMC4 EMC7 EMD EML4 EMP3 ENC1 ENO1 ENOSF1 ENSA ENY2 EOMES EP300 EP400 EPB41 EPC1 EPRS1 ERAP2 ERGIC3 ERH ERI3 ERICH1 ERN1 ERP29 ESCO1 ETFA ETHE1 ETS1 EVI2A EVL EWSR1 EXOC4 EXOSC10 EXOSC7 EXOSC8 EZR FAAP20 FAM107B FAM111A FAM174C FAM177A1 FAM3A FAU FBL FBXL5 FBXO3 FBXO44 FBXO7 FBXW5 FCGR3A FCMR FCRL6 FDPS FDX1 FERMT3 FGFBP2 FGFR1OP2 FGL2 FGR FIP1L1 FIS1 FKBP11 FKBP1A FKBP2 FKBP3 FKBP8 FLI1 FLNA FLOT1 FLOT2 FLT3LG FMNL1 FNBP1 FNBP4 FOS FOSB FOXN2 FOXN3 FOXP1 FRG1 FTH1 FTL FTSJ1 FUNDC2 FUS FXR1 FXYD5 FYB1 FYCO1 FYN FYRD1 G3BP1 G3BP2 G6PD GABARAP GABARAPL1 GABARAPL2 GADD45B GADD45GIP1 GAK GALK2 GALM GAPDH GATA3 GBP1 GBP2 GBP4 GBP5 GCC2 GDI1 GDI2 GGNBP2 GHITM GIMAP2 GIMAP4 GIMAP7 GLG1 GLIPR1 GLIPR2 GLS GLTP GLUD1 GLUL GMFG GNAI2 GNAI3 GNAS GNB2 GNG2 GNG5 GNLY GNPTAB GOLGA4 GOLGA7 GOLGB1 GOPC GPAA1 GPATCH3 GPBP1 GPCPD1 GPI GPN2 GPR141 GPR174 GPR65 GPRIN3 GPSM3 GPX4 GRAP2 GRB2 GRK6 GSK3B GSPT1 GSTK1 GSTP1 GTF2A2 GTF2B GTF2I GTF3A GTF3C6 GUK1 GYPC GZMA GZMB GZMH GZMK GZMM H1-10 H1-3 H1-4 H2AX H2AZ1 H2AZ2 H3-3A H3-3B H3C1 H4C3 HACD3 HADHA HADHB HAX1 HBP1 HCLS1 HCST HDAC1 HDAC3 HDDC2 HDGFL3 HECTD1 HELB HELZ HERC1 HERPUD1 HERPUD2 HEXB HIF1A HIGD2A HINT1 HLA-A HLA-B HLA-C HLA-DPA1 HLA-DPB1 HLA-DQA1 HLA-DQB1 HLA-DRA HLA-DRB1 HLA-DRB5 HLA-E HLA-F HM13 HMGB1 HMGB2 HMGN1 HMGN2 HMGN3 HMGN4 HMOX2 HNRNPA0 HNRNPA1 HNRNPA2B1 HNRNPA3 HNRNPC HNRNPD HNRNPDL HNRNPF HNRNPH1 HNRNPH3 HNRNPK HNRNPL HNRNPLL HNRNPM HNRNPR HNRNPU HNRNPUL1 HOPX HP1BP3 HPS1 HSD17B10 HSD17B11 HSF1 HSP90AA1 HSP90AB1 HSP90B1 HSPA5 HSPA8 HSPA9 HSPB1 HSPD1 HSPE1 HTATIP2 HTATSF1 IAH1 IARS1 ICAM2 ICAM3 ID2 IDH2 IDI1 IDS IER2 IFFO1 IFI16 IFI27L2 IFI35 IFITM1 IFITM2 IFITM3 IFNG IFNGR1 IFRD1 IFT25 IGBP1 IK IKZF1 IKZF3 IL10RA IL16 IL17RA IL18BP IL18RAP IL27RA IL2RB IL32 IL7R ILF3 ILK IMMT IMP3 IMP4 INO80E INPP4A INPP5D INPP5K INSIG1 INSIG2 INTS6 IQGAP1 IQGAP2 IRAK4 IRF1 IRF2 IRF7 ISCU ISG15 ISG20 ITGA4 ITGAL ITGAM ITGB1 ITGB1BP1 ITGB2 ITGB7 ITK ITM2A ITM2B ITM2C ITPA ITPR2 ITPRIP ITSN2 IVNS1ABP JAK1 JAK3 JMJD1C JPT1 JTB JUN JUNB JUND KANSL1 KANSL2 KAT6A KAT6B KATNA1 KCNAB2 KDELR1 KDELR2 KDM4C KDM5A KDM5B KGD4 KHDRBS1 KIAA0586 KIF22 KIF2A KIF5B KIR2DL1 KIR2DL3 KIR3DL1 KIR3DL2 KLF10 KLF12 KLF2 KLF3 KLF6 KLRB1 KLRC1 KLRC2 KLRC3 KLRD1 KLRF1 KLRG1 KMT2A KMT2C KMT2E KPNB1 KRAS KRCC1 KRR1 KRT10 KRTCAP2 KTN1 KXD1 LAG3 LAMP1 LAMTOR1 LAMTOR4 LAMTOR5 LAPTM4A LAPTM5 LARP7 LAT LBH LBR LCK LCOR LCP1 LCP2 LDHA LDHB LDLRAP1 LEF1 LENG8 LEPROTL1 LGALS1 LIMD2 LIME1 LIPA LITAF LMAN1 LMAN2 LMO4 LNPEP LONP2 LPIN2 LPP LPXN LRBA LRP10 LRPAP1 LRRC59 LRRFIP1 LSM1 LSM10 LSM14A LSM3 LSM4 LSM5 LSM6 LSM7 LSM8 LSP1 LTAP1 LTB LUC7L2 LUC7L3 LY6E LY9 LYAR LYPLA1 LYPLA2 LYST M6PR MACF1 MACROH2A1 MAEA MAF1 MAGED2 MAGOH MAN2B1 MAP1LC3B MAP2K1 MAP2K7 MAP3K8 MAP7D1 MAPK1 MAPK1IP1L MAPRE2 MARCHF5 MARCHF7 MARK3 MAT2B MATK MAX MBNL1 MBP MCL1 MCMBP MCRIP1 MCUB MDH2 MDM4 MDN1 MEAF6 MECP2 MED10 MED15 MED21 MED30 METTL23 METTL26 METTL5 METTL9 MFF MFNG MGAT1 MGAT4A MGMT MGST3 MIA3 MIB2 MICOS13 MIDN MIEN1 MIER1 MIF MIMS2 MINDY2 MIS18BP1 MLF2 MLLT10 MLLT3 MLLT6 MMADHC MNAT1 MOB1A MON2 MORF4L1 MOSPD1 MPC2 MPG MPHOSPH6 MPHOSPH8 MPPE1 MRFAP1 MRFAP1L1 MRM3 MRPL10 MRPL13 MRPL18 MRPL20 MRPL22 MRPL24 MRPL33 MRPL34 MRPL41 MRPL43 MRPL51 MRPL52 MRPL54 MRPL57 MRPL9 MRPS10 MRPS16 MRPS18C MRPS21 MRPS30 MRPS34 MRPS5 MRPS6 MRPS7 MRPS9 MSI2 MSL1 MSN MT-ATP6 MT-ATP8 MT-CO1 MT-CO2 MT-CO3 MT-CYB MT-ND1 MT-ND2 MT-ND3 MT-ND4 MT-ND4L MT-ND5 MT-ND6 MT2A MTCH1 MTCH2 MTDH MTF2 MTLN MTPN MTSS1 MVB12B MVP MX1 MXI1 MYBL1 MYCBP2 MYD88 MYDGF MYH9 MYL12A MYL12B MYL6 MYO1F MYO1G MYO9B N4BP2L2 NAA16 NAA20 NAA25 NAA38 NACA NAP1L1 NAP1L4 NAPA NARF NBDY NBEAL2 NBN NBPF14 NCBP2AS2 NCBP3 NCK1 NCKAP1L NCOA3 NCOR1 NCOR2 NCR3 NDFIP1 NDUFA1 NDUFA12 NDUFA2 NDUFA3 NDUFA6 NDUFAB1 NDUFAF3 NDUFB1 NDUFB10 NDUFB11 NDUFB2 NDUFB3 NDUFB4 NDUFB6 NDUFB7 NDUFB9 NDUFC1 NDUFS2 NDUFS5 NDUFS6 NDUFS7 NDUFS8 NDUFV1 NDUFV2 NECAP1 NEDD8 NEK7 NELFCD NELFE NEMF NENF NFATC2 NFATC2IP NFATC3 NFKBIA NFKBIB NFKBIZ NGLY1 NHERF1 NHLRC3 NHP2 NIBAN1 NICOL1 NIN NIPBL NKAP NKG7 NKTR NLRC3 NLRC5 NLRP1 NME2 NME3 NMI NOC2L NOL7 NOLC1 NONO NOP10 NOP53 NOP58 NOSIP NPC1 NPC2 NPDC1 NPM1 NQO2 NR3C1 NR4A2 NRBF2 NSA2 NSD1 NSD3 NSF NSG1 NSL1 NSUN5 NT5C NT5C3A NT5DC1 NTMT1 NUB1 NUCB1 NUCB2 NUCKS1 NUCLEOLIN NUDC NUDT21 NUDT22 NUDT5 NUFIP2 NUP98 NUTF2 NXT1 OARD1 OAZ1 OCIAD1 OCIAD2 ODC1 OFD1 OGA OGT OLA1 OPTN ORAI1 ORMDL2 ORMDL3 OS9 OSBPL8 OST4 OSTF1 OTUB1 OXA1L OXLD1 OXNAD1 P2RY8 P4HA1 P4HB PA2G4 PABPC1 PAFAH1B1 PAG1 PAIP2 PAK2 PAPOLA PARK7 PARP1 PARP10 PARP15 PARP8 PARP9 PATL2 PAXX PBRM1 PBXIP1 PCBP1 PCBP2 PCGF5 PCIF1 PCM1 PCMT1 PCNP PCSK7 PDAP1 PDCD10 PDCD2 PDCD4 PDCD5 PDCD6 PDCD6IP PDE3B PDE4D PDIA3 PDIA6 PEBP1 PELP1 PEPD PET100 PFDN1 PFDN2 PFDN5 PFKP PFN1 PGAM1 PGAP3 PGK1 PGLS PHACTR2 PHACTR4 PHAX PHB1 PHB2 PHC3 PHF1 PHF11 PHF12 PHF14 PHF20 PHF3 PHIP PHKG2 PI4KB PIAS1 PIGC PIH1D1 PIK3R1 PIM1 PIM2 PIM3 PIN1 PIP4K2A PIP5K1A PITHD1 PITPNB PITPNC1 PJA2 PKM PLAAT3 PLAAT4 PLAC8 PLCG1 PLEC PLEK PLEKHA1 PLEKHA5 PLEKHB2 PLEKHJ1 PLP2 PMAIP1 PML PNISR PNKP PNMA1 PNN PNPLA2 PNRC1 PNRC2 POLD4 POLE4 POLK POLR1D POLR1H POLR2A POLR2B POLR2C POLR2E POLR2F POLR2G POLR2I POLR2J POLR2K POLR2L POLR3E POLR3GL POMP POP5 POP7 PPA1 PPCS PPDPF PPHLN1 PPIA PPIB PPIG PPIH PPM1G PPM1K PPP1CA PPP1CC PPP1R11 PPP1R12A PPP1R15A PPP1R16B PPP1R18 PPP1R2 PPP1R7 PPP2R1A PPP2R2B PPP2R5C PPP3CA PPP3CC PPP4C PPP4R1 PPP4R3A PPP4R3B PPP6C PQBP1 PRDM1 PRDM2 PRDX1 PRDX2 PRDX5 PRDX6 PRELID1 PRF1 PRKACB PRKAR1A PRKCB PRKCH PRKCQ PRKRA PRKX PRMT1 PRMT2 PRMT7 PRP4K PRPF38B PRPF40A PRPF8 PRR13 PRR5L PRRC2A PRRC2C PRSS23 PSAP PSIP1 PSMA1 PSMA4 PSMA5 PSMA6 PSMA7 PSMB1 PSMB10 PSMB3 PSMB4 PSMB6 PSMB7 PSMB8 PSMB9 PSMC3 PSMC4 PSMC5 PSMD11 PSMD12 PSMD13 PSMD3 PSMD4 PSMD7 PSMD8 PSME1 PSME2 PSMF1 PSMG2 PTBP1 PTBP3 PTGDR PTGER2 PTGES3 PTMA PTMS PTP4A2 PTPMT1 PTPN1 PTPN18 PTPN4 PTPN6 PTPN7 PTPRA PTPRC PTPRCAP PTPRE PTRHD1 PUF60 PWP1 PXN PYCARD PYHIN1 PYURF QRICH1 R3HDM4 RAB11A RAB11B RAB14 RAB18 RAB1B RAB27A RAB29 RAB2A RAB37 RAB5B RAB5IF RAB6A RAB7A RAB8A RABAC1 RABGAP1L RAC1 RAC2 RACK1 RAD21 RAD23A RAF1 RALGAPA1 RALY RAMAC RAN RANBP1 RANBP2 RANGRF RAP1A RAP1B RAP2B RAPGEF6 RASA3 RASAL3 RASGRP1 RASGRP2 RASSF1 RASSF5 RB1CC1 RBBP4 RBBP6 RBCK1 RBIS RBL2 RBM17 RBM25 RBM26 RBM3 RBM39 RBM5 RBM6 RBM8A RBMS1 RBMX RBX1 RC3H1 RC3H2 RCSD1 REEP5 REL RELA RER1 RESF1 REST REX1BD REXO2 RFC1 RFTN1 RFXANK RGCC RGL4 RGS10 RGS19 RHBDD2 RHOA RHOB RHOF RHOG RHOH RHOT1 RICTOR RIF1 RIOK3 RIPOR2 RNASET2 RNF10 RNF114 RNF115 RNF125 RNF126 RNF149 RNF166 RNF167 RNF168 RNF181 RNF187 RNF19A RNF213 RNF7 RNH1 RNMT RNPC3 RNPEPL1 RNPS1 RO60 ROCK1 ROMO1 RORA RPA2 RPAIN RPAP2 RPF1 RPL10 RPL10A RPL11 RPL12 RPL13 RPL13A RPL14 RPL15 RPL17 RPL18 RPL18A RPL19 RPL21 RPL22 RPL22L1 RPL23 RPL23A RPL24 RPL26 RPL26L1 RPL27 RPL27A RPL28 RPL29 RPL3 RPL30 RPL31 RPL32 RPL34 RPL35 RPL35A RPL36 RPL36A RPL36AL RPL37 RPL37A RPL38 RPL39 RPL4 RPL41 RPL5 RPL6 RPL7 RPL7A RPL7L1 RPL8 RPL9 RPLP0 RPLP1 RPLP2 RPN1 RPN2 RPRD2 RPS11 RPS12 RPS13 RPS14 RPS15 RPS15A RPS16 RPS17 RPS18 RPS19 RPS19BP1 RPS2 RPS20 RPS21 RPS23 RPS24 RPS25 RPS26 RPS27 RPS27A RPS27L RPS28 RPS29 RPS3 RPS3A RPS4X RPS4Y1 RPS5 RPS6 RPS6KA1 RPS7 RPS8 RPS9 RPSA RRP1B RSAD1 RSBN1 RSBN1L RSF1 RSL1D1 RSL24D1 RSRC2 RSRP1 RTN4 RTRAF RUNX1 RUNX3 RWDD1 S100A10 S100A11 S100A4 S100A6 S100A9 S1PR4 S1PR5 SACM1L SAMD3 SAMD9 SAMHD1 SAP18 SARAF SASH3 SAT1 SAT2 SATB1 SBDS SCAF11 SCAMP2 SCAMP4 SCAND1 SCML4 SCP2 SDF2L1 SDF4 SDHA SDHB SDR39U1 SEC11A SEC11C SEC31A SEC61A1 SEC61B SEC61G SEC62 SEC63 SECISBP2 SELENOF SELENOH SELENOK SELENOS SELENOT SELENOW SELL SELPLG SEM1 SENP6 SENP7 SEPTIN1 SEPTIN6 SEPTIN7 SEPTIN9 SERBP1 SERF2 SERINC1 SERINC5 SERP1 SERPINB1 SERTAD1 SET SETD2 SF1 SF3A1 SF3A2 SF3A3 SF3B1 SF3B2 SF3B5 SF3B6 SFPQ SFSWAP SFT2D1 SFXN1 SGF29 SH2D1A SH2D2A SH3BGRL SH3BGRL3 SH3BP5 SH3GLB1 SH3KBP1 SHFL SHISA5 SHKBP1 SHLD2 SHOC2 SIGIRR SIRT2 SIT1 SIVA1 SKAP1 SKP1 SLA SLA2 SLAMF6 SLAMF7 SLC20A1 SLC25A3 SLC25A39 SLC25A5 SLC25A6 SLC2A3 SLC30A9 SLC38A1 SLC38A10 SLC3A2 SLC44A2 SLC50A1 SLC71A1 SLC75A1 SLFN12L SLFN5 SLMAP SLTM SMAP1 SMAP2 SMARCA2 SMARCA4 SMARCA5 SMARCC2 SMARCD1 SMARCE1 SMC3 SMC5 SMCHD1 SMDT1 SMG1 SMG7 SMIM26 SMNDC1 SMS SNRK SNRNP200 SNRNP70 SNRPA SNRPA1 SNRPB SNRPB2 SNRPC SNRPD1 SNRPD2 SNRPD3 SNRPE SNRPF SNRPG SNRPN SNU13 SNW1 SNX17 SNX3 SNX5 SNX6 SOD1 SON SORL1 SP100 SP110 SP140 SPAG9 SPATA13 SPCS1 SPCS2 SPCS3 SPEN SPG11 SPN SPOCK2 SPON2 SPSB3 SPTAN1 SPTBN1 SQSTM1 SRGAP2C SRGN SRI SRP14 SRP19 SRP72 SRP9 SRPK2 SRPRA SRRM1 SRRM2 SRRT SRSF10 SRSF11 SRSF2 SRSF3 SRSF4 SRSF5 SRSF7 SRSF8 SS18L2 SSB SSBP1 SSBP3 SSBP4 SSH2 SSNA1 SSR1 SSR2 SSR3 SSR4 SSU72 ST13 ST3GAL1 STAG2 STARD3 STARD3NL STAT1 STAT3 STAT4 STAT5B STIM2 STING1 STK10 STK17A STK17B STK38 STK4 STOM STOML2 STRAP STUB1 STX10 STX16 SUB1 SUCO SUMF2 SUMO1 SUMO2 SUMO3 SUN2 SUPT16H SUPT4H1 SURF4 SYF2 SYNE1 SYNE2 SYNGR1 SYNGR2 SYNRG SYTL1 SYTL2 SYTL3 SZRD1 TACC1 TADA3 TAF15 TAF1D TAF3 TAF7 TAGAP TAGLN2 TALDO1 TAOK3 TAP1 TAPBP TAX1BP1 TBC1D10C TBC1D5 TBCA TBCB TBCC TBPL1 TBX21 TC2N TCEA1 TCERG1 TCF25 TCF7 TCIRG1 TCP1 TECR TENT5C TERF1 TERF2IP TES TEX264 TGFB1 TGFBR3 TGOLN2 THEMIS THOC2 THOC7 THRAP3 TIAL1 TIGIT TINF2 TIPRL TKT TLE5 TLN1 TM2D3 TMA7 TMBIM1 TMBIM6 TMC6 TMC8 TMCO1 TMED10 TMED2 TMED4 TMED9 TMEM109 TMEM123 TMEM14B TMEM160 TMEM165 TMEM170A TMEM179B TMEM181 TMEM219 TMEM230 TMEM242 TMEM243 TMEM258 TMEM50A TMEM50B TMEM59 TMEM87A TMEM9B TMF1 TMPO TMSB10 TMSB4X TMUB1 TMX4 TNF TNFAIP3 TNFAIP8 TNFRSF10A TNFRSF14 TNFRSF1B TNIP1 TNKS2 TNRC6B TOB1 TOMM20 TOMM22 TOMM5 TOMM7 TOP1 TOX TOX4 TPGS2 TPI1 TPM3 TPM4 TPP1 TPR TPST2 TPT1 TRA2A TRA2B TRABD TRADD TRAF3IP3 TRAM1 TRAPPC1 TRAPPC4 TRAPPC6A TRAT1 TRIM22 TRIM25 TRIM38 TRIM56 TRIP11 TRIP12 TRIR TRMT112 TRPM7 TSC2 TSC22D3 TSC22D4 TSEN15 TSEN54 TSLIG1 TSPAN14 TSPAN32 TSPO TSPYL1 TSPYL2 TSTD1 TTC14 TTC16 TTC17 TTC19 TTC3 TTC38 TTC39C TUBA1A TUBA1B TUBA4A TUBB TUBB4B TUFM TUSC2 TUT4 TWF2 TXK TXN TXN2 TXNDC11 TXNIP TYROBP U2SURP UBA52 UBAC2 UBB UBC UBE2B UBE2D1 UBE2D2 UBE2D3 UBE2E1 UBE2E3 UBE2G1 UBE2G2 UBE2I UBE2J1 UBE2L3 UBE2L6 UBE2N UBE2V2 UBE2Z UBE3A UBL3 UBL5 UBN1 UBR2 UBR5 UBXN1 UBXN4 UCP2 UFC1 UFD1 UFM1 UGP2 UHMK1 UPF3A UPP1 UQCR10 UQCR11 UQCRB UQCRC1 UQCRC2 UQCRFS1 UQCRH UQCRQ URM1 USP11 USP15 USP16 USP3 USP34 USP39 USP47 USP8 UTP23 UTRN UXT VAMP2 VAMP5 VAMP8 VAPA VASP VCF2 VCP VCPIP1 VDAC1 VDAC2 VGLL4 VIM VMA22 VMP1 VPS13C VPS26A VPS26B VPS28 VPS29 VPS36 VPS37B VPS4B VPS51 VSIR VTI1A WAC WAS WASF2 WDR1 WDR33 WDR45 WDR45B WDR70 WDR82 WDR83OS WHAMM WIPF1 WNK1 WSB1 WTAP WWC3 XAB2 XBP1 XCL2 XPO4 XPO6 XRCC5 XRCC6 XRN1 XRN2 YBX1 YIPF4 YME1L1 YPEL3 YPEL5 YTHDC1 YTHDC2 YTHDF2 YWHAB YWHAQ YWHAZ YY1 ZAP70 ZBTB20 ZBTB38 ZBTB44 ZC3H15 ZC3HAV1 ZCRB1 ZDHHC6 ZEB2 ZFAND2A ZFAND2B ZFAND3 ZFAND5 ZFAND6 ZFC3H1 ZFP36 ZFP36L1 ZFP36L2 ZFR ZMAT2 ZMYND11 ZNF148 ZNF160 ZNF207 ZNF22 ZNF24 ZNF292 ZNF394 ZNF428 ZNF430 ZNF451 ZNF511 ZNF580 ZNF638 ZNF644 ZNF655 ZNF683 ZNF706 ZNF800 ZNF831 ZNHIT1 ZNHIT3 ZRANB2 ZYX

Column: 41467_2021_25332_MOESM9_ESM.xlsx-Fig_3d-gene
Genes (22): B2M CD74 CTLA4 FOS GADD45B HAVCR2 HLA-A HLA-B HLA-C HLA-DMA HLA-DPA1 HLA-DPB1 HLA-DQA1 HLA-DQB1 HLA-DRA HLA-DRB1 HLA-DRB5 HLA-E JUN NR4A2 PDCD1 TIGIT
